Paper: PMC8191539
Gene lists read by software from the paper's tables and supplementary files (Rummagene). Names were converted to human gene symbols, whatever the organism studied; row order is not kept.

Column: v1.xml-TABLE_2-Gene
Genes (9): SCN8A, DCX, ADGRG1, SHANK3, SCN2A, CDKL5, SLC35A2, SCN1A, TREX1
